Paper: PMC7758468
Gene lists read by software from the paper's tables and supplementary files (Rummagene). Names were converted to human gene symbols, whatever the organism studied; row order is not kept.

Column: datasheet1.docx-0-TNF
Caption: Click here for additional data file
Genes (13): DGAT1, EHHADH, HDAC1, HDAC2, HDAC3, IL1A, IL6, PPARA, PPARGC1A, SCD, SREBF1, TFAM, TNF
